Paper: PMC2632665
Source: Rummagene, which extracts columns of genes from supplementary tables. Genes are given as human symbols even where the study used another organism, and not in the table's order.

Column: 1756-0500-1-113-S3.xls-Plan1-Unnamed_1
Caption: microarray datasets on OSCC were used in addition to our data (GEO accession number GSE**3**)  Additional File 3Differentially expressed genes between tongue and oral cavity samples from ArrayExpress dataset TABM302 (p ≤ 0.05)  Click here for file
Genes (1729): AAMDC, AARS2, AASDH, AASS, ABCA1, ABCE1, ABHD17C, ABHD18, ABHD2, ABHD5, ABI1, ABO, ABTB1, ACACB, ACBD5, ACKR1, ACOT11, ACOX3, ACP1, ACRBP, ACSL1, ACTB, ACTMAP, ACTR3, ADAM10, ADAM12, ADAM15, ADAM18, ADAM20, ADAM8, ADAMTS17, ADAMTS2, ADAMTS8, ADAMTS9, ADAMTSL3, ADCY10, ADCY7, ADCY9, ADD1, ADGRE2, ADGRF1, ADGRF4, ADGRG4, ADGRV1, ADO, ADORA2A, AFAP1L2, AFF1, AGER, AGFG1, AGPAT3, AGPS, AGTR2, AHNAK, AHNAK2, AIMP1, AK5, AKAP13, ALDH1L1, ALPK1, AMACR, AMIGO1, AMMECR1, AMOTL1, AMPD3, ANAPC10, ANAPC5, ANK2, ANKRD13C, ANKRD16, ANKRD17, ANKRD18A, ANKRD26, ANKRD55, ANO8, ANTXR2, ANXA11, ANXA2, AP1AR, AP1S3, AP3D1, AP3M2, AP4B1, AP5S1, APBB2, APCDD1L, APEH, APEX2, APOL6, APP, APPBP2, AQP4, ARAF, ARFGEF2, ARFIP1, ARG1, ARG2, ARHGAP1, ARHGAP19, ARHGAP21, ARHGAP26, ARHGAP29, ARHGEF10L, ARHGEF15, ARID2, ARIH1, ARL10, ARL2, ARL2BP, ARL5B, ARL6IP4, ARPC2, ARRDC1, ARRDC4, ART1, ART4, ART5, ARVCF, ASAP1, ASB10, ASB11, ASPH, ASPHD2, ATF2, ATF7IP2, ATG10, ATG7, ATG9A, ATOH1, ATP5MC2, ATP5PD, ATP6V0E1, ATXN7L1, AUTS2, AVEN, AVIL, BAGE, BASP1, BAZ1B, BBS12, BCAN, BCAT2, BCL11A, BCL2, BCL2L10, BCL2L13, BCL2L15, BCL7A, BCR, BECN1, BEND4, BEST3, BEX2, BHLHE41, BICD1, BLOC1S1, BLTP1, BLTP2, BMAL2, BMP1, BMP4, BMP6, BMP8A, BMPR1B, BNC1, BOLL, BRAP, BRD8, BRWD1, BSND, BSPRY, BTN2A1, BTN2A2, BUB1, C10orf67, C19orf25, C1QTNF4, C1QTNF6, C1orf115, C1orf116, C1orf53, C20orf173, C21orf58, C3orf52, C4BPB, C4orf36, C6orf47, C7, C8orf34, CA14, CAB39, CABLES1, CACNB2, CALB2, CALD1, CALML6, CALR3, CAMK2D, CAMSAP1, CAMSAP2, CAP2, CAPRIN1, CAPZB, CARD14, CARD8, CARF, CASP14, CASP8, CATSPERB, CATSPERG, CATSPERT, CAVIN1, CC2D1B, CCDC18, CCDC181, CCDC190, CCDC40, CCDC85A, CCDC9, CCKAR, CCL19, CCL2, CCL25, CCNB1IP1, CCNE1, CCNG1, CCNY, CCR7, CD19, CD200, CD28, CD2BP2, CD3D, CD44, CD47, CD52, CD6, CD74, CD83, CD8B, CD96, CDC14A, CDC27, CDC42, CDCP1, CDK5RAP2, CDKL5, CDR2L, CDS1, CDS2, CEACAM1, CELF1, CELF6, CELSR1, CENPI, CENPV, CEP104, CEP43, CEP63, CEP70, CERS6, CFAP100, CFAP251, CFAP91, CFHR2, CFHR3, CFI, CFL2, CFLAR, CHAF1A, CHD9, CHDH, CHI3L1, CHIA, CHIC1, CHID1, CHM, CHMP2A, CHORDC1, CHPT1, CHRM3, CHRNA4, CHRNB2, CHRND, CHTF8, CIB2, CIITA, CKAP4, CLASRP, CLCN3, CLDN10, CLDN2, CLEC11A, CLEC12B, CLEC16A, CLEC4D, CLEC7A, CLIP4, CLSTN1, CLU, CMKLR2, CNBD1, CNOT1, CNOT7, CNPY2, CNPY3, CNR1, CNTN2, COBLL1, COL13A1, COL2A1, COL4A3, COL4A5, COL6A1, COMMD6, COPZ2, CORT, COX15, COX4I1, COX5B, CPA4, CPD, CPM, CRAT, CREB1, CREBZF, CREM, CRLS1, CRTAC1, CRYBA1, CRYZL1, CSNK1A1, CSNK1G1, CSNK2A1, CST6, CTBP2, CTH, CTPS2, CUEDC1, CUL2, CUX2, CXCR4, CXCR5, CXorf38, CYB561, CYFIP2, CYP27B1, CYP2E1, CYP2R1, CYP3A4, CYRIB, CYTH3, DAAM1, DAB2IP, DAOA, DAPP1, DCAF1, DCAF6, DCAF7, DCBLD1, DCC, DCP2, DCTD, DCUN1D3, DCUN1D4, DDAH2, DDIT3, DDX4, DDX52, DEPDC7, DESI1, DHDDS, DHX30, DIABLO, DICER1, DIP2A, DIP2C, DIPK1B, DISP1, DLC1, DLG2, DLGAP3, DMD, DNAH1, DNAH5, DNAJA4, DNAJB14, DNAJC11, DNAJC13, DNAJC16, DOCK3, DOCK5, DOK3, DOP1B, DPY19L1, DPYD, DRAP1, DRC8, DRC9, DSCAML1, DUSP14, DUX1, DYDC1, DYNLRB1, ECEL1, ECI1, ECSCR, EDA, EDDM3B, EDEM3, EDIL3, EDN3, EDNRA, EEA1, EEF1A1, EFCAB13, EFCAB14, EFEMP1, EGFL6, EID2B, EIF2AK1, EIF3F, EIF4A2, EIF4A3, EIF4B, EIF4E, EIF4E2, EIF4G3, ELMOD2, ELOA, ELOVL2, ELOVL6, EMC1, EMC7, EMID1, ENPP5, EP400, EPAS1, EPB41, EPB41L4A, EPHB2, EPN3, EPPK1, ERBB2, ERC1, ERCC1, ERG, ESPL1, ESYT2, ETFDH, ETS2, EVI5L, EVX1, EWSR1, EXOC6, EXOC7, F10, F5, FADS3, FAM107A, FAM110C, FAM114A1, FAM117A, FAM120A, FAM149B1, FAM170B, FAM171A1, FAM174A, FAM20A, FAM241A, FAM81B, FAM9B, FARSB, FAXDC2, FBF1, FBL, FBLIM1, FBP1, FBXL18, FBXL5, FBXO11, FBXO3, FBXO4, FBXO42, FBXO6, FBXO8, FCGR2A, FCRL4, FDFT1, FGF23, FGFR2, FGFR3, FHL5, FMN1, FMN2, FMOD, FOXF1, FOXG1, FOXH1, FOXK2, FOXL1, FPGT, FPR1, FREM3, FRMD4B, FRZB, FST, FTSJ1, FUS, FUT3, FXYD3, FXYD6, G3BP1, G3BP2, GAB1, GABBR2, GABRP, GALNT1, GALNT15, GALNT3, GALNT7, GANAB, GANC, GAPVD1, GART, GAS1, GAS2L1, GASK1A, GCG, GCNA, GCNT7, GDPD2, GEM, GEMIN4, GFPT1, GFRA1, GGA2, GH1, GIMAP4, GIMAP8, GINS4, GIPC1, GJC2, GKAP1, GLDN, GLIS3, GLRB, GLRX2, GLT1D1, GLYATL1, GM2A, GMFG, GNAI1, GNAL, GNB4, GNB5, GNG12, GNMT, GOLGA1, GOLGA2, GORASP2, GOSR2, GPANK1, GPATCH4, GPBP1, GPD2, GPR12, GPR135, GPR27, GPR39, GPR85, GPRC5A, GPX4, GRB2, GREM2, GRM8, GRPR, GTF2A2, GTPBP4, GUCY1A1, GYPA, GYPC, GYPE, GZMK, GZMM, H2AX, H2AZ2, H3-3B, H4C2, H4C5, HAO1, HCFC2, HCN3, HDAC4, HECA, HELQ, HERC4, HERC6, HES2, HFM1, HGF, HINT2, HIP1, HNRNPA0, HNRNPA1, HNRNPC, HNRNPH1, HOMER3, HOOK3, HOXA4, HOXA6, HOXB13, HOXB4, HOXB8, HOXB9, HPSE, HR, HRG, HRH1, HRK, HSD17B1, HSD17B14, HYCC2, HYDIN, ICAM2, IDH1, IDH3A, IDS, IFI16, IFNA10, IFT122, IFT22, IFT54, IFT88, IGBP1, IGF1R, IGL, IGSF3, IGSF9B, IKZF1, IKZF2, IL12RB2, IL13RA1, IL15, IL15RA, IL17RB, IL17RC, IL18, IL1A, IL20RB, IL23A, IL36R, IL7, ILF3, IMP3, INAVA, ING1, INHBA, INKA2, INMT, INO80, INPP4B, INPP5A, INPP5F, INSR, INTS15, INTS6, INTU, IPO11, IPO9, IQCH, IQCK, IQGAP1, IRF2BP2, IRF6, IRS1, ITGA6, ITGAE, ITGAL, ITGB1, ITGB3, ITGB4, ITGB6, ITGBL1, ITSN1, IWS1, JADE2, JAK1, JAKMIP2, JMJD1C, JPH2, JPT1, KALRN, KANK1, KAT6A, KAT8, KATNBL1, KBTBD11, KCNAB1, KCNH6, KCNH8, KCNK12, KCNK6, KCNV2, KCTD18, KCTD19, KCTD21, KDM1B, KDM2B, KDM4D, KDM5B, KIAA0513, KIAA1217, KIF13A, KIF1A, KIF2A, KIF5B, KIN, KITLG, KLF13, KLF15, KLF3, KLHL15, KLHL2, KMT2C, KMT2D, KNTC1, KPLCE, KRABD5, KRIT1, KRT35, KRT7, KRTAP4-7, KRTAP5-8, KTN1, KY, LACTB, LAD1, LAMB3, LAMC2, LAMTOR3, LARP4B, LBR, LCN2, LCOR, LCORL, LDLR, LEPROT, LETM2, LGR6, LHFPL1, LHX8, LHX9, LILRA1, LILRA5, LIMA1, LIME1, LIMK2, LIN7A, LIN7B, LINGO1, LINS1, LIPI, LMF2, LMO3, LNPEP, LOXL4, LPCAT2, LPCAT4, LRP11, LRP12, LRP3, LRRC14, LRRC51, LRRC8A, LSM12, LTA4H, LTB, LTN1, LUC7L, LY6G6F, LY9, LYPD1, LYRM4, MAB21L2, MACF1, MACROH2A2, MAFK, MANEAL, MAP2, MAP3K1, MAP3K2, MAP3K8, MAP4, MAP4K1, MAP4K4, MAP4K5, MAP7D2, MAPDA, MAPK1, MAPK6, MAPK8IP3, MAPKAP1, MAPKAPK5, MAPKBP1, MARK1, MARK2, MAST4, MATR3, MBD1, MCHR1, MCM3, MCM3AP, MCM6, MCM7, MCTP1, MCUB, MDM2, MECR, MED18, MED25, MED4, MEF2A, MEGF8, MEOX1, MEPCE, MESD, MET, METAP1, METAP1D, METTL4, MFAP3L, MFAP4, MFN2, MFSD11, MGST2, MIB2, MICAL2, MICAL3, MIER1, MINDY2, MINDY3, MIPOL1, MIS18A, MIS18BP1, MKNK1, MLIP, MLLT10, MLX, MMAA, MMAB, MMD2, MMP13, MMP14, MMP9, MMUT, MOB3C, MOB4, MOCOS, MOGAT2, MORC3, MORN4, MPHOSPH9, MPZL2, MR1, MRGPRX4, MROH9, MRPL23, MRPS26, MRTFB, MS4A1, MSRB2, MSX2, MTAP, MTARC2, MTMR3, MTMR6, MTRF1L, MTSS1, MUC12, MUC16, MUC5AC, MUL1, MVB12B, MYL3, MYNN, MYO10, MYO1B, MYO3B, MYO5A, MYOF, MYSM1, MZF1, N4BP1, N4BP3, NAA15, NAB1, NAB2, NABP1, NACA, NACAD, NAP1L1, NAT8, NBL1, NBPF4, NCAM2, NCF2, NDE1, NDUFB8, NEBL, NECTIN4, NEDD4, NET1, NEUROG3, NEXN, NF2, NFATC2, NFE2L3, NFIB, NGLY1, NHERF2, NHSL3, NIBAN1, NIN, NIPBL, NLGN2, NLRP5, NMNAT1, NMRK1, NOL4, NOL6, NOL9, NOP53, NOP56, NOS1, NOX3, NPC2, NPEPL1, NPNT, NPTN, NPY2R, NR0B2, NR1D2, NR1I2, NR2F1, NRBF2, NREP, NRG1, NRG4, NRIP1, NRIP2, NRP1, NSMCE3, NSMCE4A, NT5C1B, NT5E, NT5M, NTNG2, NTRK3, NUCB2, NUDT1, NUDT17, NUDT22, NUDT4, NUDT6, NUP133, NUP210, NUP50, NUP85, NXNL1, NXPE1, ODAPH, ODF1, OGDH, OGDHL, OPTN, OR10D3, OR14J1, OR1I1, OR2H2, OR2L2, OR51B5, OR5L2, OR5P2, OSBPL3, OSCAR, OSMR, OSTC, OTUD1, OTUD4, P2RY2, P2RY6, P3H2, P4HA3, PACC1, PACRG, PACSIN2, PAFAH1B3, PAK3, PALLD, PARD3, PARD6G, PARM1, PARP3, PASK, PAWR, PAX1, PBOV1, PBX2, PCDHB1, PCDHB13, PCDHB14, PCM1, PCNA, PCNP, PCNX2, PCSK5, PCYOX1, PDCD4, PDE10A, PDE3B, PDGFA, PDILT, PDK2, PDLIM5, PDLIM7, PDP1, PDS5B, PDSS1, PDXK, PDZD4, PDZRN4, PEBP1, PEX13, PEX14, PFAS, PFDN5, PHACTR2, PHEX, PHF20L1, PHIP, PHLDB2, PHTF2, PIAS2, PICALM, PIEZO2, PIGP, PIGV, PIH1D2, PIK3C2G, PIK3CG, PIN4, PIP5K1A, PITPNC1, PITRM1, PKD2L2, PKHD1, PKLR, PKP4, PLA1A, PLA2G4B, PLA2G6, PLAAT2, PLAU, PLCD4, PLEC, PLEKHM2, PLIN2, PLK3, PLK4, PLPP4, PLPPR2, PLS3, PLXNB2, PM20D2, PMPCB, PNPLA2, PNRC1, POFUT2, POLDIP3, POLR1D, POLR1H, POLR2A, POLR2J, POLR3H, POP4, POU3F4, PPARD, PPARGC1A, PPFIBP1, PPOX, PPP1CC, PPP1R12A, PPP1R16B, PPP1R3C, PPP1R3D, PPP2R2B, PPP2R3A, PPP3CA, PPP3R2, PPP5C, PRDM2, PRDX2, PRELP, PREX1, PRICKLE1, PRIMA1, PRIMPOL, PRKAG2, PRKAR1A, PRLHR, PRM1, PROM2, PROSER2, PRPF18, PRR14L, PRR3, PRR5, PRRC1, PRRG1, PRRG4, PRSS1, PRSS55, PSD4, PSMD12, PSME3, PSMG1, PTBP3, PTER, PTGDR, PTGER2, PTGR3, PTMA, PTN, PTPN13, PTPN21, PTPRA, PTPRG, PTPRU, PVRIG, PXDC1, PXMP2, PYROXD2, QRFPR, QSOX1, RAB18, RAB1A, RAB20, RAB27B, RAB35, RAB38, RAB39B, RAB3GAP1, RAB6A, RAI2, RAMP3, RANBP17, RANGAP1, RAP1GDS1, RAP2C, RARS2, RASAL2, RB1, RBFOX2, RBFOX3, RBM15, RBM17, RBMS3, RBMX, RBMY1A1, RBP4, RBP7, RC3H1, RCAN3, RCBTB1, RCCD1, RDH5, RDX, RECQL4, RECQL5, REEP2, REEP3, REG3G, REPIN1, REPS1, RERE, RFC1, RFC4, RFC5, RGCC, RGR, RGS12, RGS5, RHBDF2, RHBDL1, RHBDL2, RHBDL3, RHOV, RHOXF1, RIC3, RIMS2, RIN2, RING1, RIPK4, RIPPLY3, RIT1, RMDN3, RMI2, RNF103, RNF122, RNF126, RNF144A, RNF144B, RNF149, RNF167, RNF19A, RNF212, RO60, ROBO2, RPE65, RPF1, RPL10A, RPL13, RPL13A, RPL14, RPL15, RPL18, RPL24, RPL28, RPL29, RPL32, RPL39L, RPL7, RPLP2, RPP21, RPS10, RPS11, RPS15A, RPS19, RPS2, RPS20, RPS23, RPS4X, RPS5, RPS6KA2, RPS6KC1, RPS9, RRAGD, RSBN1, RSF1, RSPH3, RSPO1, RSPO4, RTN2, RUFY3, RUNX3, RWDD2B, RXRA, RYR2, S100A11, S100A6, SACK1A, SAFB, SAMD14, SAMD4A, SAMHD1, SARDH, SART3, SAXO6, SBF1, SBK1, SCAPER, SCARB2, SCG5, SCLT1, SCML4, SCNM1, SCOC, SCUBE2, SDAD1, SEC16B, SEC24B, SEC24D, SEC31A, SELE, SELENOH, SEMA3C, SEMA4B, SEMA4C, SEMA6A, SEMA6B, SENP8, SEPTIN4, SERAC1, SERBP1, SERGEF, SERPINB13, SERTAD3, SETD7, SETDB2, SETMAR, SEZ6L, SF3B3, SFRP5, SGF29, SGMS1, SGMS2, SH2D1A, SH2D3A, SH3D19, SH3GL3, SH3GLB2, SH3PXD2B, SH3RF1, SH3TC1, SH3TC2, SHCBP1, SHF, SHLD2, SHMT1, SHOX2, SHROOM3, SHROOM4, SIKE1, SIM1, SIM2, SIN3B, SIRT4, SIX2, SIX4, SKAP1, SKIC3, SKIC8, SKP1, SLAIN2, SLC10A7, SLC11A2, SLC12A4, SLC12A6, SLC13A3, SLC15A2, SLC16A3, SLC17A6, SLC18B1, SLC22A13, SLC22A23, SLC25A12, SLC25A29, SLC25A30, SLC25A34, SLC25A43, SLC25A6, SLC26A9, SLC27A6, SLC28A1, SLC2A12, SLC2A5, SLC2A9, SLC35F6, SLC38A2, SLC38A3, SLC39A13, SLC39A6, SLC39A8, SLC3A1, SLC47A2, SLC49A4, SLC4A5, SLC6A13, SLC7A11, SLC7A6, SLC8A3, SLC8B1, SLC9A1, SLCO2A1, SLCO3A1, SLFN12, SLFN5, SMAD1, SMAD3, SMAD5, SMAD6, SMCR8, SMDT1, SMG1, SNCAIP, SNRNP200, SNRPA, SNRPB, SNRPD2, SNTG1, SNX25, SNX27, SOAT1, SOBP, SON, SORBS2, SORCS1, SOS2, SOX11, SOX12, SOX3, SOX5, SP2, SPARCL1, SPCS3, SPDYA, SPDYE1, SPEN, SPHK2, SPOCK2, SPON2, SPSB3, SPTBN4, SQSTM1, SRCAP, SRD5A1, SRF, SRGAP1, SRGAP2, SRP72, SRRM4, SRRT, SRSF12, SRSF4, SRSF7, SSR3, SSX2IP, ST6GAL1, ST6GALNAC1, ST6GALNAC4, ST6GALNAC5, ST7, ST7L, ST8SIA2, STAC, STAM, STARD5, STAT3, STC1, STEAP3, STEAP4, STK38, STKLD1, STOML1, STON2, STPG1, STRADB, STRIP2, STS, STX1A, STX7, STXBP6, STYK1, SUCLA2, SULT1C4, SULT2A1, SUSD5, SVIL, SYN2, SYN3, SYNE1, SYNGR1, SYNJ2, SYTL2, SYTL3, SYVN1, SZRD1, TACR1, TACSTD2, TAF6L, TAL1, TAMALIN, TANC2, TBC1D2, TBC1D22A, TBC1D2B, TBC1D8B, TBC1D9, TBX3, TCIRG1, TCP10L, TCP11L1, TCTN1, TDRD5, TECTA, TEF, TEKT1, TENM4, TESMIN, TET2, TEX2, TF, TFAP2B, TFCP2, TFIP11, TGFB3, THADA, THAP3, THRAP3, THYN1, TIAL1, TIAM1, TIMELESS, TIMM17A, TIMM50, TIPE1, TIPRL, TJP1, TLE4, TLK1, TLL2, TM2D1, TMC6, TMCC1, TMED5, TMED6, TMEM121B, TMEM132A, TMEM156, TMEM160, TMEM163, TMEM165, TMEM171, TMEM225, TMEM245, TMEM256, TMEM259, TMEM31, TMEM70, TMF1, TMOD3, TMPO, TMPRSS12, TMT1A, TMTC3, TMX3, TNFRSF21, TNKS, TNKS2, TNMD, TNRC6A, TNS4, TOM1L2, TOR1AIP1, TOR1AIP2, TPCN1, TPD52L1, TPMT, TPPP3, TPST2, TRA, TRABD, TRAK1, TRAPPC6A, TRAPPC9, TRERF1, TRIB1, TRIM14, TRIM3, TRIO, TRIP4, TRMT1, TRMT1L, TRPA1, TRPM7, TRPV2, TSHR, TSPAN16, TSPAN18, TSPAN5, TSPAN9, TSPYL5, TTBK2, TTC22, TTC6, TTC7A, TTC8, TTLL11, TTLL3, TTLL9, TUBG1, TUBGCP2, TUSC2, TYMS, TYRO3, UBALD2, UBB, UBE2B, UBE2D3, UBE2H, UBE2I, UBE3B, UBE3C, UBLCP1, UBQLN2, UFSP2, UGCG, UGT2B17, UHMK1, UMODL1, UPF2, UPF3A, UQCRC2, URI1, USO1, USP12, USP16, USP25, USP30, USP32, USP38, USP40, USP53, USP54, USP7, USP8, USPL1, UVSSA, VAMP3, VAV2, VCAM1, VCF1, VDAC3, VEPH1, VGLL1, VNN1, VPS13D, VPS16, VRK3, WAC, WASF2, WASHC4, WASL, WDFY2, WDFY3, WDR17, WDR37, WDR44, WDR87, WEE1, WFDC2, WFDC8, WFDC9, WIPF1, WNT10B, WNT4, WNT7A, WNT9A, WSCD2, WWOX, XIAP, YME1L1, YTHDC1, ZAP70, ZBED3, ZBED4, ZBTB24, ZBTB39, ZBTB45, ZBTB7A, ZC3H11A, ZC3H12D, ZC3H7A, ZC4H2, ZCCHC10, ZCCHC13, ZCCHC3, ZDHHC14, ZDHHC21, ZDHHC5, ZDHHC9, ZFAND5, ZFP64, ZFP91, ZFR2, ZIC1, ZKSCAN5, ZMYM2, ZMYM3, ZMYM6, ZMYND11, ZNF114, ZNF154, ZNF157, ZNF169, ZNF174, ZNF224, ZNF227, ZNF229, ZNF233, ZNF263, ZNF280D, ZNF292, ZNF3, ZNF320, ZNF337, ZNF382, ZNF41, ZNF446, ZNF469, ZNF473, ZNF48, ZNF484, ZNF493, ZNF500, ZNF518A, ZNF529, ZNF586, ZNF609, ZNF654, ZNF70, ZNF704, ZNF706, ZNF709, ZNF710, ZNF74, ZNF746, ZNF75D, ZNF770, ZNF775, ZNF800, ZNF804B, ZNF831, ZPBP2, ZSCAN12, ZSCAN25, ZSWIM5, ZYG11B

Column: 1756-0500-1-113-S2.xls-Plan1-Unnamed_1
Caption: microarray datasets on OSCC were used in addition to our data (GEO accession number GSE35**2**)  Additional File 2Differentially expressed genes between tongue and floor of the mouth samples from GEO dataset GSE3524 (p ≤ 0.05)  Click here for file
Genes (517): ABHD17B, ABHD5, ABO, ACP5, ACTG1, ACTR10, ACVR2B, ADAM10, ADAM29, ADAM7, ADAMTS2, ADGRE3, ADNP2, ADORA1, AGFG2, AK2, ALDH1B1, ANAPC13, ANKMY2, ANKS1B, AP1G2, AP5M1, APCS, APOA2, APOL5, APPBP2, APTX, ARFGEF2, ARHGAP22, ARHGEF10, ARHGEF11, ARID4A, ARL6IP5, ASB4, ASIP, ASMT, ASNS, ATF4, ATF6B, ATF7IP, ATP5F1C, ATP5F1E, ATP5MF, ATP6V0A2, AVPR1A, AVPR1B, B4GALT1, BAP1, BBS1, BCAP29, BCAP31, BCAT1, BCKDHB, BMI1, BPIFA1, BRWD1, BTG4, C1orf50, C7orf25, CA5A, CACNA1G, CACNA1H, CADM4, CALCA, CALCB, CAMK2N1, CAMKK2, CAPZA1, CAVIN3, CBFA2T2, CCDC28A, CCDC40, CCDC90B, CD164, CD80, CDC16, CDC40, CDC5L, CDK2AP1, CDK5RAP2, CEACAM4, CEBPD, CELF1, CETN2, CHAC1, CHCHD2, CHERP, CHRNE, CIITA, CILK1, CLCA2, CNIH3, CNPY2, CNTF, CNTFR, COL11A2, COMMD8, COPB2, COX15, COX6A1, COX7A2, COX7B, COXFA4, CPT2, CRAT, CSF2, CSNK1E, CSTF1, CTBS, CUL4B, CXXC1, CYP2D6, CYP2W1, CYTH1, DAAM2, DAD1, DCAF1, DCLK2, DCT, DDOST, DDX18, DMAC2L, DNAJB14, DNAJC13, DNAJC16, DPP3, DVL3, DYNC2LI1, EDA, EED, EFNB1, EFNB3, EFS, EHBP1, EID1, EIF1, EIF2AK1, EIF2S2, EIF3G, ELK3, ELL, ELMO2, ELOB, ELSPBP1, EPB41L4B, EPHA7, ESR2, ETV3, EXOC7, F8A1, FAAP100, FABP7, FADS2, FAF1, FAM107A, FAM120A, FAM20B, FANCF, FBXL5, FBXO38, FBXO9, FCAR, FES, FETUB, FGF22, FGF3, FIS1, FKBP3, FKBP4, FLOT1, FLRT1, FOXH1, FPGT, FUS, FUT6, FXYD5, GALNT10, GALT, GART, GAS2L1, GATAD1, GDAP1, GGTLC1, GK, GLRA3, GLRB, GLS, GLYR1, GMPR2, GNAS, GNB1L, GNG11, GNPTAB, GOLGA5, GPR32, GPR50, GPR87, GRIN2B, GRN, GSK3B, GSTM4, GYG1, HAO2, HAS1, HAVCR1, HDAC6, HIKESHI, HNF1A, HNRNPAB, HNRNPDL, HNRNPH3, HOMER3, HOXA10, HSPBAP1, HTR1A, HYAL3, IDH3B, IFRD2, IFT57, IGFBP5, IGL, IL1A, IL1R2, IL1RAP, IL5RA, IPO7, ITGB1BP2, ITGB5, JRK, JUND, KCNA3, KCNK1, KIR2DL3, KLF4, KLHDC2, KLHL1, KLHL20, KLHL29, KLRC4, KPNB1, KRT7, LASP1, LAT2, LCE2B, LDLR, LIMD1, LLPH, LMBRD1, LPAR3, LRP2, LSM5, LYRM2, MACIR, MADD, MAFF, MAG, MAP2K3, MAPK14, MAPK7, MBD3, MBD4, MDM4, MEA1, MED6, MEF2C, MEF2D, MGAT2, MICA, MIER2, MMP15, MOB4, MRE11, MRM2, MRM3, MRPL42, MRPS22, MSL1, MTF2, MTHFS, MTM1, MTMR2, MUC5AC, MYCN, MYL6B, MYO15A, NAGLU, NANOG, NAT1, NBL1, NBN, NCOA3, NDST4, NDUFA3, NDUFA5, NDUFA6, NDUFB1, NDUFS8, NECAB2, NECTIN1, NEFL, NEURL1, NEUROD6, NF1, NFATC1, NFATC4, NFYC, NLRP1, NOC4L, NOP16, NPTXR, NR1I3, NR6A1, NTNG1, NUDT21, NUP210, OCRL, OR2B6, ORAI3, ORMDL2, OSM, OXA1L, PAICS, PAK2, PAPOLA, PAWR, PAX8, PCDHA2, PCMTD2, PDCD1, PDE4B, PDE6G, PDGFRA, PDGFRL, PELP1, PEX11B, PEX13, PFDN4, PGAP1, PHF14, PHF3, PHLDB1, PIBF1, PIGL, PIGT, PLD3, PLEKHG3, PLOD2, PLTP, PNLIPRP2, POLR1E, POLR2J, POLR3G, PPA2, PPM1A, PPP1R12A, PPP1R2, PPP2R1B, PPP2R5C, PRDX2, PRICKLE4, PRKACA, PRNP, PRRC2B, PSME3, PTDSS2, PTGER1, PTH, PTPN21, PTPRH, PTPRS, PWP2, RAB2A, RACK1, RAD50, RANGAP1, RAP1A, RAPGEF3, RASA1, RASGRP2, RASSF3, RBBP9, RBM4, RCHY1, RGS12, RIOX2, RITA1, RMDN1, RNF13, RNF170, ROPN1B, RPA4, RPL41, RRP12, RRS1, RTCA, RUNX1, SAXO6, SCAF11, SCFD1, SCP2, SCYL3, SENP3, SENP6, SEPHS2, SERINC1, SERINC3, SERPINF2, SF3B1, SFTPC, SGMS1, SIGLEC15, SLC19A1, SLC25A12, SLC25A22, SLC28A2, SLC30A1, SLC33A1, SLC35D1, SLC38A6, SLC39A9, SLC4A7, SLC6A3, SLC8A1, SLC9D1, SMU1, SNAP23, SNAP29, SNN, SNU13, SNX13, SNX3, SOCS3, SPG11, SPRING1, SQSTM1, SRPK2, SSH3, ST14, STAG1, STAU1, STX18, SULT2A1, SULT4A1, SYNC, SYP, TAF1, TAF7L, TAOK3, TAPBPL, TAX1BP1, TBCCD1, TBR1, TCEAL2, TCEAL4, TCF3, TCF4, TCFL5, TCL1A, TESC, TFG, THAP3, THNSL1, TLE1, TLL2, TM2D1, TM9SF2, TMBIM6, TMCC1, TMED10, TMEM106B, TMEM135, TMEM143, TMEM151B, TMEM222, TMEM259, TMEM59, TNIP3, TOGARAM1, TPSAB1, TRIM2, TRIM25, TRIM46, TRIM8, TRIP11, TSC22D2, TUBA8, UBE2H, UBL4A, URB2, USP22, USP29, USP33, USP46, USP7, VAC14, VAMP3, VAMP7, VAPB, VAV2, VPS45, WDR3, WDR62, WDR74, WIZ, WNT6, WRAP53, XPO7, XYLB, YY1, ZC2HC1C, ZFYVE21, ZIC4, ZNF174, ZNF195, ZNF32, ZNF471, ZNF623

Column: 1756-0500-1-113-S4.xls-Plan1-Unnamed_2
Caption: samples. Differentially expressed genes between the two clusters were identified using ANOVA (Additional File **4**)  Additional File 4Differentially expressed genes between OSCC clusters depicted by hierarchical clustering and PCA (p ≤ 0.05)  Click here for file
Genes (1031): AASDH, ABCD3, ABI1, ABTB3, ACAD9, ACAT2, ACBD5, ACKR5, ACLY, ACSL5, ACTN3, ACVR2A, ADAM30, ADCY2, ADCY5, ADCY6, ADGRG2, ADK, ADM2, ADSL, AGO4, AHI1, AIMP2, AKAP13, ALAS1, ALCAM, ALDOB, ALG14, ALG9, ALPK2, ALPP, AMD1, AMOTL1, ANAPC11, ANK1, ANKRD10, ANKRD16, ANKRD24, ANKRD26, ANKRD27, ANKRD36B, ANKRD39, ANTXR2, ANXA2, AP1S2, AP2M1, AP3S1, APEX1, AQR, ARF4, ARFGEF2, ARID1B, ARL2, ARMC8, ARSL, ART1, ARX, ASAP1, ASB6, ASCC1, ASPA, ATAD2, ATF4, ATF7IP2, ATG16L1, ATP1A1, ATP1B3, ATP2C1, ATP5F1B, ATP5F1C, ATP5MC3, ATP5MG, ATP5MK, ATP5PB, ATP5PD, ATP5PO, ATP6V1C1, ATP8A1, ATPAF1, ATRX, ATXN2, AUTS2, AXIN2, B4GALT5, BAHD1, BAX, BAZ1B, BCAP29, BCAS2, BCAS4, BCL7A, BCL7B, BHLHE40, BIRC5, BLK, BLM, BLTP1, BMAL2, BMP15, BMP7, BOK, BPGM, BYSL, C2CD4B, CA11, CA5B, CABLES2, CACNA1D, CACNB2, CAMK2G, CAPN10, CAPZA2, CASP9, CBFB, CBR4, CBX3, CCDC18, CCDC40, CCDC43, CCDC82, CCL24, CCL28, CCNB1, CCNK, CCT4, CCT7, CD36, CD55, CD58, CD72, CDADC1, CDC42SE2, CDH11, CDK12, CDK13, CDK4, CDKN3, CDYL, CEBPG, CENPH, CEP63, CEP72, CEPT1, CERS5, CFAP52, CHAF1A, CHCHD1, CHCHD2, CHD2, CHD9, CHGA, CHRD, CHRNG, CHST11, CIAO2A, CIAPIN1, CIB1, CINP, CIRBP, CKAP2, CKS1B, CLASP2, CLCC1, CLDN1, CLEC16A, CNIH4, CNKSR2, CNKSR3, CNOT8, CNTNAP5, COBLL1, COL14A1, COL16A1, COMMD10, COPE, COPS8, COPZ1, COQ6, COX11, COX17, COX5A, COX6A1, COX6B1, COX7A2, COX7B, COX7C, CPEB4, CPLX3, CPM, CPNE2, CPS1, CRTC3, CSGALNACT2, CSNK1D, CSNK2B, CSTF2T, CTPS1, CTTNBP2NL, CXCL8, CYB5D1, CYC1, CYFIP1, CYFIP2, CYGB, CYTH1, DARS2, DBF4, DCAKD, DCP1A, DDX1, DDX21, DDX46, DDX5, DENND4A, DENR, DEXI, DHX35, DICER1, DIMT1, DLGAP1, DMRT1, DNAH3, DNAJA3, DNAJC19, DNAJC3, DNAJC30, DNTTIP2, DOCK1, DOCK5, DOCK6, DPEP2, DPH5, DPM1, DPP8, DRD4, DRG1, DSCAML1, DST, DTNA, DTYMK, DUSP12, DYNLRB1, DYNLT1, E2F4, EBNA1BP2, ECHDC1, ECHS1, ECI1, EDARADD, EEF1A1, EFNA5, EHHADH, EHMT2, EIF1, EIF1AY, EIF2B1, EIF2B3, EIF3D, EIF4A1, EIF4EBP1, EIF4H, ELK3, ELOC, ELOVL7, EMC4, EMC8, EML4, EPC1, EPN2, ERAL1, ERC1, ERCC8, ERN2, ERO1B, ESRP1, ESYT1, ESYT2, ETF1, ETFA, ETV4, ETV6, EXOC6B, EXOSC1, EXOSC3, EXT1, EYA1, FAF2, FAM91A1, FANCC, FAP, FAR2, FARP2, FASTKD2, FBN1, FBXL7, FBXO21, FBXO22, FBXO42, FBXO45, FBXO8, FDX1, FDXR, FEN1, FGFBP1, FLNB, FLRT1, FLRT2, FLT4, FN3K, FOCAD, FOSB, FOSL2, FOXD3, FOXN3, FOXO1, FSCN1, FSTL4, FUT8, FZD8, G3BP1, GABARAP, GALNT1, GALNT18, GAMT, GATB, GBF1, GEMIN5, GFRA2, GJC1, GLCE, GLE1, GLRX3, GLYR1, GMNN, GNAQ, GNB1, GNB5, GNG12, GNG2, GNG5, GOLGA1, GOLM2, GP9, GPATCH8, GPBP1, GPBP1L1, GPKOW, GPN3, GPR55, GRIN2B, GRPEL1, GSN, GSPT1, GSTM1, GTF2A2, GTF2IRD1, GTSE1, GUCY1A1, H2AX, H2AZ1, H3C10, H3C12, H3C3, H3C4, H3C7, H3C8, HABP2, HARS2, HAUS8, HBS1L, HDAC4, HDAC6, HDHD2, HECTD1, HERC2, HIBCH, HINT1, HLA-DQA1, HLA-DQA2, HMGB2, HMGCL, HMMR, HMOX2, HNRNPA2B1, HNRNPD, HOXA3, HOXB13, HOXC5, HP1BP3, HPSE, HRH1, HS3ST2, HS3ST3B1, HSBP1, HSD17B11, HSPA8, HSPA9, HSPBAP1, HYPK, ICOSLG, IDH3A, IDH3B, IFNAR1, IFT80, IGF1R, IGF2BP2, IKZF1, IMMT, IMPA2, IMPDH1, INPP5E, IPO13, IQCE, ITGA11, ITGAE, ITGB1BP1, ITIH5, ITPK1, ITSN1, ITSN2, JAZF1, JCAD, JMJD1C, KANK4, KANSL1, KAT2A, KCNAB2, KCTD15, KCTD6, KCTD7, KCTD9, KDM2A, KDM4C, KDM5B, KIF27, KIF2C, KLC2, KLF11, KMT2C, KNL1, KNTC1, KPNA1, KYNU, LACTB, LAMA5, LAMTOR5, LARP4B, LARS1, LCORL, LCP2, LEMD2, LETM2, LETMD1, LIMK2, LIPA, LMO1, LOXL2, LPXN, LRCH4, LRP8, LRR1, LRRC45, LRRIQ3, LSAMP, LSG1, LSM3, LUC7L3, LYAR, LZIC, LZTR1, MAD2L1, MAGI1, MAGOH, MAN2A2, MAOA, MAOB, MAP2, MAP3K15, MAP4K3, MAPK9, MAPKAP1, MARCHF6, MARVELD2, MASTL, MATR3, MBD3, MBD4, MBOAT1, MCAM, MCCC2, MCM2, MCM3, MCM4, MCM5, MCM7, MDC1, MDH2, ME2, MEAK7, MED13, MED13L, METTL5, MGAT5, MGMT, MGST3, MIB2, MID1, MIDN, MKLN1, MLH1, MLLT10, MME, MOCS1, MPHOSPH6, MRAP, MRGPRX3, MRPL1, MRPL10, MRPL20, MRPL22, MRPL35, MRPL37, MRPL40, MRPL45, MRPL46, MRPL9, MRPS15, MRPS16, MRPS22, MRPS23, MRPS28, MRPS7, MRTFA, MSH3, MTHFS, MTIF2, MTMR3, MTMR4, MTMR8, MVP, MXD4, MXRA5, MYCBP, MYO9A, MYOT, N4BP2L2, NAA38, NAP1L1, NAPEPLD, NAPG, NARS2, NBPF1, NBPF10, NBPF11, NBPF14, NBPF15, NBPF8, NCALD, NCAPG2, NCEH1, NCOR1, NDC1, NDFIP1, NDUFA12, NDUFA7, NDUFAB1, NDUFB10, NDUFB9, NDUFS1, NDUFS4, NDUFS5, NDUFV2, NEDD4, NFATC1, NFATC2, NFKB1, NFU1, NLK, NME2, NNMT, NOM1, NOP16, NOP56, NPAS3, NPM1, NR2C1, NRAS, NRF1, NSD1, NSD2, NSRP1, NT5DC1, NUCKS1, NUDC, NUDCD2, NUDCD3, NUDT1, NUP214, NUP54, NVL, NXT2, OBSCN, ODF2L, OGA, OGFRL1, OGT, OPA1, OR11A1, OR1C1, OR52D1, OSBP2, OSBPL8, OXSR1, P3H1, PABPN1, PAICS, PAIP2, PALM2AKAP2, PAM, PANK4, PAOX, PAPSS1, PARD3B, PARD6G, PARK7, PARP14, PARVG, PAX8, PBRM1, PBX4, PCDHB15, PCDHB16, PCDHGA4, PCDHGC3, PCDHGC4, PCNT, PCYOX1, PDCD11, PDCL, PDF, PDGFD, PDLIM1, PDLIM4, PDS5B, PELP1, PEX19, PGS1, PHF14, PHTF2, PIGX, PILRA, PIM3, PIMREG, PITPNA, PITPNB, PKM, PLA2G12A, PLA2G15, PLEKHJ1, PLP2, PLPP3, PMM2, PNLIPRP2, POLDIP2, POLDIP3, POLE2, POLR1A, POLR3E, POLR3K, POP4, PPA2, PPIL3, PPP1CC, PPP1R14A, PPP1R14C, PPP1R26, PPP2R2B, PPP2R3A, PPP3CA, PPP6R2, PRAF2, PRB1, PRB2, PRDM4, PRDX1, PRG3, PRICKLE1, PRKAB1, PRKG1, PRMT1, PRMT5, PROCA1, PRPF3, PRPF38B, PRR11, PRRC2B, PRRC2C, PRTFDC1, PSD3, PSMA1, PSMA2, PSMA4, PSMA5, PSMB2, PSMB6, PSMD12, PSMD7, PSMD8, PSME1, PSME4, PSPC1, PSRC1, PTK2, PTPN9, PTPRF, PTRH2, PTTG2, PYM1, RAB1A, RAB6A, RABEP1, RABGAP1L, RABGEF1, RABL3, RACGAP1, RAD18, RAD21, RAI1, RALBP1, RALGAPA1, RALGDS, RAN, RASA3, RBBP4, RBFOX1, RBL1, RBPJ, RBX1, RCSD1, REC8, REEP3, REM1, RER1, RERE, REV1, RFC1, RFX3, RGPD1, RGPD2, RGS6, RGS7BP, RGS9BP, RIMKLA, RIOX2, RMDN2, RMDN3, RNF125, RNF152, RNF166, ROPN1L, RORB, RPA3, RPL13, RPL18A, RPL19, RPL26, RPL26L1, RPL27, RPL35A, RPL36A, RPL4, RPL6, RPL7, RPL7A, RPLP1, RPS14, RPS15A, RPS2, RPS24, RPS26, RPS27, RPS27A, RPS3, RPS7, RRAGD, RRAS2, RREB1, RSBN1L, RTCB, RTN4IP1, RUBCN, RUNX1, RUSC1, RUVBL1, RWDD1, SAMD4A, SAP30L, SAR1B, SAT2, SCAF8, SCAMP4, SCAMP5, SCAPER, SDCCAG8, SDHA, SDHB, SDHD, SEC11A, SEC62, SECISBP2, SEMA3D, SEPSECS, SEPTIN11, SEPTIN3, SEPTIN4, SEPTIN9, SERF2, SERP1, SERPINE1, SERTAD2, SESN1, SESN3, SET, SF3B5, SF3B6, SFT2D1, SH2D3C, SH3PXD2B, SHLD2, SHPK, SHTN1, SIN3A, SIPA1L3, SKA2, SKAP2, SKIC8, SKP1, SLBP, SLC10A3, SLC12A3, SLC24A3, SLC25A3, SLC25A40, SLC25A5, SLC2A9, SLC30A5, SLC35A4, SLC45A3, SLC7A5, SLC7A8, SLCO3A1, SMAD4, SMARCB1, SMARCC1, SMC3, SMC4, SMC5, SMG7, SMN1, SMN2, SMO, SMURF2, SMYD1, SMYD4, SNAPC4, SND1, SNRPA1, SNRPF, SNU13, SNX24, SNX4, SNX5, SOD2, SORBS2, SOS1, SP100, SPAG5, SPAST, SPC25, SPHK2, SREBF1, SRP9, SRRM2, SSBP3, SSH2, SSR1, SSU72, SSX1, ST13, ST3GAL1, ST8SIA6, STAG1, STAT5B, STAT6, STK38, STX4, SUGT1, SUMF1, SUN1, SUN2, SURF1, SYNC, SYNE2, SYNGR4, SYPL1, TAF9, TALDO1, TARDBP, TAS1R2, TBC1D10A, TBC1D25, TBX2, TCERG1, TCF19, TCF4, TCP1, TGFBR2, THAP4, THRAP3, TIAM1, TIMM17A, TIMM22, TM4SF1, TM7SF3, TMA7, TMEM147, TMEM237, TMEM71, TMPRSS2, TNIP1, TNK1, TOE1, TOM1, TOMM22, TOMM7, TOPORS, TP53I11, TP63, TPM1, TPRKB, TRIB1, TRIM33, TRIM35, TRIM7, TRIP11, TSFM, TTC17, TTLL6, TTN, TUBA1B, TUBA1C, TUBB6, TUBG1, TXNL4B, TYSND1, U2AF1, U2SURP, UBE2D1, UBE2T, UBIAD1, UBXN4, UCK1, UCK2, ULK1, UMPS, UNC45A, UQCRB, UQCRFS1, UQCRH, USP10, USP33, USP34, USP49, UTP11, UTP15, UTP20, UTP3, UTP4, UTRN, VAMP3, VAPA, VPS13D, VPS25, VPS29, VPS37B, VPS37C, VPS4B, WDFY1, WDR12, WDR41, WDR77, WDSUB1, WFDC10B, WIPF1, XRCC5, XRRA1, XYLT1, YME1L1, YRDC, YWHAE, YWHAQ, ZAP70, ZBTB32, ZCCHC10, ZCRB1, ZDHHC16, ZDHHC3, ZDHHC8, ZFAND3, ZFHX3, ZFP36L1, ZFPM1, ZMAT2, ZNF134, ZNF200, ZNF219, ZNF227, ZNF280D, ZNF385A, ZNF436, ZNF525, ZNF587, ZNF646, ZNF700, ZNF713, ZNHIT3, ZRANB2, ZSWIM6, ZWINT, ZYG11A, ZZZ3
